Source: Rummagene, which extracts columns of genes from supplementary tables. Genes are given as human symbols even where the study used another organism, and not in the table's order.

Genes (82): TGFBR2, MOB1B, RASA2, NTRK3, NF1, FAT1, FRAT1, CRB1, LGR4, WNT2, SPEN, FZD3, TEAD1, RB1, LFNG, FZD8, INSRR, FAT2, LZTR1, TP53, FGFR2, FOXA1, CTBP2, NOTCH3, KIT, IRS1, SHOC2, CDKN1B, IRS2, NTRK1, PSEN1, FAT4, MLXIPL, RASGRF2, CHEK2, FZD10, PTPN14, WNT5A, MRAS, LATS1, ERBB2, ZNRF3, TAOK1, RASAL2, CHD8, CREBBP, MLXIP, HMCN1, BRCA1, NF2, WNT10B, TAOK3, TLE2, PIK3CA, SMAD4, WNT4, EP300, FGFR4, MTA1, PDGFRA, GATA3, NOTCH2, IGF1R, ESR1, KMT2A, RASA3, NOTCH4, TAOK2, APC, CBLC, PGR, CTBP1, ABL1, TLE1, SPRED1, SPRED2, PIK3R1, FZD9, CRB2, ACVR2A, RET, NCOR2
Column: mmc2.xlsx-Sheet1-Gene

Paper: PMC12802574
